Gene lists read by software from the paper's tables and supplementary files (Rummagene). Names were converted to human gene symbols, whatever the organism studied; row order is not kept.

Genes (12): GRID2, CDT1, ARHGEF9, NRXN1, FARS2, PHF6, KDM5B, CLCN5, OTC, OGT, SLC6A8, BRWD3
Column: 6411444.f1.pdf-2-Gene

Paper: PMC11918498
